Paper: PMC2323220
Source: Rummagene, which extracts columns of genes from supplementary tables. Genes are given as human symbols even where the study used another organism, and not in the table's order.

Column: gb-2007-8-7-r135-S9.xls-Sheet1-Unnamed_19
Caption: file 5 is a comparison of the LP and LA enriched transcripts to the 1,**9**  Additional data file 9Twenty-seven uncharacterized human homologues in the larval pan-neural (LP) and embryonic pan-neural (EP) datasets, and mouse homologs and expression in mouse brain  Click here for file
Genes (26): ZC2HC1B, TMEM132C, CNPY4, UNC79, ATAT1, TP53I11, SGSM3, TOGARAM1, B9D2, IFT122, ELMOD3, TEX2, TIPRL, TMEM231, ZC3H12B, BBS7, BBS1, TMEM53, TBC1D16, KIAA0930, CNRIP1, CLIP1, IFT56, CFAP410, TMEM94, TMX3
